Paper: PMC11877770
Source: Rummagene, which extracts columns of genes from supplementary tables. Genes are given as human symbols even where the study used another organism, and not in the table's order.

Column: 12864_2025_11387_MOESM1_ESM.xlsx-Sheet1-Supplementary_Table_S1_List_of_genes_found_part_of_selective_sweeps_across_various_comparisons
Genes (1406): A4GALT, AAAS, AAMP, ABCA10, ABCA5, ABCA6, ABCA9, ABCB6, ABHD1, ABHD11, ABHD13, ABHD5, ABL2, ABLIM3, ACKR2, ACP5, ACP7, ACTN4, ADA2, ADAMTS14, ADCY8, ADGRB3, ADGRG3, ADIPOR2, ADM, ADORA2B, ADRB2, ADSS2, ADTRP, AFAP1L1, AFF3, AFG3L2, AGBL5, AGMAT, AGRN, AHI1, AHRR, AIFM2, AIMP2, AKAP10, AKIRIN1, AKT2, AKT3, ALDH1L1, ALDH3A1, ALDH3A2, ALDH8A1, ALKBH5, AMER2, AMPD3, AMZ2, ANGEL2, ANGPTL1, ANGPTL8, ANK1, ANKRD12, ANKRD29, ANKRD61, ANKS6, ANKZF1, ANO10, ANTKMT, AP1M2, AP3M2, AP3S1, APCDD1, ARFGAP3, ARFIP1, ARHGAP8, ARHGEF18, ARHGEF26, ARL11, ARMC5, ARMC9, ARPC2, ARPC4, ARSG, ASAP1, ASCC2, ASCL3, ASL, ASXL3, ATF3, ATF7, ATG12, ATG5, ATG9A, ATOH7, ATP8A2, ATPAF2, ATR, ATRAID, ATXN10, ATXN7L3B, AUTS2, AXIN1, B3GALT4, B3GNT7, B4GALNT3, B9D1, BABAM2, BAIAP2L1, BAK1, BAZ1B, BBOX1, BCKDK, BCL7B, BCLAF1, BCS1L, BDNF, BHLHA15, BIN3, BLOC1S5, BLVRB, BMP1, BMP6, BPHL, BRD2, BRI3, BRINP3, BRK1, BRPF1, BRSK1, BST1, BUD23, C11orf16, C19orf38, C19orf85, C1QTNF7, C1orf159, C1orf74, C2orf15, C2orf72, C3orf22, C5orf46, C6orf58, C8orf58, CAB39, CAB39L, CABLES1, CABYR, CACHD1, CACUL1, CAD, CAGE1, CALCOCO1, CALN1, CAMK1, CAMK1G, CANX, CAP2, CAPN12, CAPN15, CAPS2, CARM1, CARS2, CASP9, CASTOR1, CASTOR2, CATIP, CATSPERE, CATSPERG, CBR1, CBY3, CC2D2A, CCAR2, CCDC106, CCDC122, CCDC13, CCDC134, CCDC170, CCDC190, CCDC34, CCDC77, CCDC78, CCER2, CCK, CCL24, CCL26, CCNP, CD2AP, CDADC1, CDH10, CDK5R2, CDK8, CDKN2D, CDO1, CDYL, CELSR1, CENPM, CENPQ, CEP170, CEP72, CEP76, CEP78, CERK, CFAP100, CFAP119, CFAP20, CFAP263, CFAP65, CHCHD6, CHMP1B, CHMP4C, CHMP7, CHORDC1, CHRNA6, CHRNB3, CHST13, CHST2, CHTF18, CIAO3, CIB4, CIDEC, CIMIP2C, CLDN10, CLDN4, CLEC4G, CLIP2, CLPTM1L, CNGA3, CNGB1, CNN1, CNOT1, CNOT11, CNOT3, CNOT6, CNOT9, CNPPD1, CNTN4, COA5, COL11A2, COL13A1, COL15A1, COL19A1, COL4A1, COL4A2, COL9A2, COPS3, COPS7B, COX11, COX6A2, CPEB2, CPED1, CPNE9, CPPED1, CRBN, CRCP, CREG2, CRELD1, CRISP2, CRISP3, CRYBA2, CRYBG1, CSAD, CSGALNACT1, CSNK2A2, CTDSP1, CTF1, CTNNA3, CTRC, CTXN1, CUTA, CXCR4, CYP27A1, CYP2D6, CYP8B1, CYRIB, CYTH3, DAGLB, DARS1, DAXX, DCC, DCP1B, DDR2, DEK, DENND2B, DENND5A, DEPDC1, DEPTOR, DERA, DESI1, DHX36, DIPK2A, DIRAS3, DIS3L2, DKK4, DLG2, DLL3, DLST, DMTN, DNA2, DNAI4, DNAJB2, DNAJC12, DNAJC15, DNAJC16, DNAJC3, DNAJC30, DNAJC5G, DNAJC6, DNM2, DOCK6, DOP1A, DOP1B, DPYSL5, DRC3, DRC7, DRG2, DSCC1, DSP, DTL, DTNA, DYRK1B, DZIP1, EBPL, ECH1, ECI2, ECSIT, EEF1E1, EEFSEC, EFCAB6, EFHD2, EGR3, EIF2AK1, EIF2B2, EIF2B4, EIF4B, EIF4EBP2, EIF4ENIF1, EIF5B, EIPR1, ELAVL1, ELAVL3, ELN, ELOF1, ELOVL2, EMB, EMC3, EMILIN1, EMX2, ENOX1, ENPP2, ENTPD4, EPN1, EPN2, EPOR, EPS8, EPS8L1, EPSTI1, ERC1, ERG28, ESF1, ESPL1, ESR1, ESRRB, ETFA, EVI5L, EXOC3, F13A1, FAM110C, FAM204A, FAM20A, FAM20B, FAM216B, FAM217A, FAM234A, FAM241B, FAM8A1, FANCD2OS, FBL, FBLN1, FBRS, FBXL14, FBXL16, FBXL19, FBXL5, FBXO17, FBXO22, FBXO36, FBXO38, FBXO5, FBXW7, FCER2, FEM1C, FEV, FGFBP1, FHAD1, FHDC1, FHIP1A, FHIP2B, FIZ1, FKBP6, FLII, FLRT3, FLT4, FLVCR1, FNDC3A, FNDC4, FOLH1, FOS, FOSL2, FOXP1, FSCN1, FUS, FZD9, G0S2, GADD45A, GADL1, GAL3ST1, GALC, GALNT12, GALNT17, GALNT7, GALNTL6, GARIN4, GATB, GCLC, GCM2, GCNT2, GFPT2, GGN, GID4, GINS3, GJA9, GLI3, GLIPR1, GLIPR1L2, GLYATL3, GMFG, GNA13, GNAL, GNAQ, GNG13, GNPDA2, GOT2, GP6, GPATCH2L, GPBAR1, GPN1, GPR12, GPR149, GPR65, GRAMD4, GRID2IP, GRIK2, GRM4, GRPEL2, GRXCR1, GSDMC, GSG1L, GTF2I, GTF2IRD1, GTF3C1, GTF3C2, GTSE1, GUF1, HAGHL, HBM, HBQ1, HBS1L, HCN1, HDHD5, HERC4, HES4, HEYL, HGSNAT, HHAT, HHATL, HIP1, HIVEP1, HK1, HLA-DMA, HLA-DMB, HLA-DOA, HLA-DOB, HLF, HMG20A, HMGB2, HNRNPH3, HNRNPL, HOOK3, HORMAD2, HOXC10, HOXC12, HOXC13, HOXC4, HOXC5, HOXC6, HOXC8, HOXC9, HPCAL4, HR, HSD11B1, HSD17B7, HSD17B8, HSD3B7, HSPBP1, HTR2B, HTR4, IBTK, IFT172, IFT43, IGFBP6, IHH, IKBKB, IL11, IL12RB2, IL17B, IL17RA, IL17RC, IL17RE, IL21R, IL4R, IL5RA, ILF3, IMPA1, IMPA2, IMPACT, ING1, ING3, INHBA, INPP4A, INPP5J, INSR, INTS10, INTS15, IP6K3, IPO7, IRAK2, IRF6, IRS2, IRX4, ISG15, ISL1, ISL2, ISM1, ITGAD, ITGAM, ITGB7, ITM2C, ITPR3, JAGN1, JAK1, JDP2, JMJD8, KANK2, KAT6A, KAT8, KATNB1, KATNIP, KAZN, KBTBD12, KCNC2, KCND2, KCNJ2, KCNK18, KCNK3, KCNK6, KCNN2, KCNRG, KCTD8, KDELR2, KDM1B, KDM5A, KDM8, KHK, KIAA0930, KIAA1143, KIF13A, KIF15, KIF18A, KIFC1, KIFC3, KLF12, KLF15, KLHL17, KLHL31, KLHL40, KMT5C, KPNA3, KRI1, KRR1, KRT1, KRT18, KRT2, KRT3, KRT4, KRT7, KRT71, KRT72, KRT73, KRT75, KRT76, KRT77, KRT78, KRT79, KRT80, KRT82, KRT84, KRT85, KRTCAP3, LACC1, LAIR1, LAMA3, LAMB3, LAT2, LCT, LDLR, LEMD2, LENG1, LENG8, LENG9, LEPR, LEPROT, LGI3, LGR4, LHFPL4, LIF, LIG4, LIMK1, LIMK2, LIN7C, LINGO1, LIPT1, LLGL1, LMBRD1, LMF1, LMO3, LMO7, LMTK2, LOXL2, LPCAT1, LRFN1, LRRC1, LRRC14B, LRRC20, LRRC75A, LRRC8E, LRRN1, LRRTM3, LRTM2, LTC4S, LUC7L, LVRN, LYG1, LYG2, LYZL4, MACF1, MACROD2, MACROH2A2, MAK, MAML1, MAP2K6, MAP2K7, MAP3K10, MAP3K12, MAP3K5, MAP4K1, MAP7, MAPK7, MAPK9, MAPRE2, MAPRE3, MARCOL, MBOAT7, MCAT, MCM2, MCM6, MCOLN1, MCRIP2, MDFIC2, MDH2, ME1, MED29, MED9, MEI1, METRN, METTL15, METTL26, METTL27, MFAP4, MFSD2A, MGAT4A, MGAT4B, MGST1, MIEF2, MIER1, MIPEP, MITD1, MITF, MLH3, MLN, MLNR, MLXIPL, MMD, MME, MMP15, MMUT, MORC2, MPPE1, MPPED1, MPV17, MRNIP, MRPL28, MRPL36, MRPS12, MTCL3, MTFP1, MTFR2, MTMR14, MTMR3, MTMR6, MTRES1, MTRF1L, MYB, MYCL, MYCT1, MYG1, MYLK4, MYPN, MYT1L, NAALAD2, NAGA, NAPG, NAT14, NAXD, NCF1, NCOR1, NCR1, NDRG4, NDUFA3, NDUFA6, NDUFAF5, NDUFV2, NEDD9, NEK9, NENF, NEUROG3, NFKBIB, NHLRC1, NHLRC4, NINJ2, NKD2, NKTR, NKX2-6, NKX3-1, NLRP2B, NLRP8, NLRP9, NMS, NMUR1, NOC2L, NODAL, NOL4, NOX4, NPAS2, NPC1, NPFF, NPFFR1, NPPC, NPRL3, NPTX2, NQO2, NR2F2, NRBP1, NRG4, NRIP3, NRN1, NSL1, NSMCE1, NSUN5, NT5C1A, NT5M, NTM, NUDT18, NUF2, NUP153, NUP50, NUP58, ODAD3, OGG1, ONECUT2, OPCML, OPN5, OSBP2, OSBPL10, OSM, OST4, OXCT2, PACC1, PACSIN2, PAF1, PAK1IP1, PAK4, PALD1, PANK3, PAQR9, PARP8, PARVB, PARVG, PATZ1, PBLD, PCBD1, PCBP2, PCDH17, PCLO, PCOLCE2, PCP2, PCYOX1L, PDCD6, PDCL3, PDE4B, PDE6D, PDE7B, PDIA2, PDLIM2, PDSS2, PDZD8, PEAK1, PEBP4, PES1, PEX11G, PEX7, PFDN5, PFDN6, PGAP6, PGF, PGGT1B, PGM3, PHETA2, PHF1, PHF14, PHF21B, PHKG1, PHKG2, PHYHIP, PIGL, PIGQ, PIK3IP1, PISD, PIWIL2, PKDREJ, PLA2G3, PLAT, PLCB1, PLCD4, PLCH1, PLD3, PLD5, PLEKHG2, PLEKHM2, PLEKHN1, PLPPR2, PLS1, PLXNA1, PLXNA2, PMS2, PNKD, PNPLA3, PNPLA5, PNPLA6, PODXL2, POLB, POLDIP3, POLR3D, POLR3K, POMGNT2, POR, PPA1, PPARA, PPIE, PPM1G, PPP1R3G, PPP2R5A, PPP3CC, PPP4R1, PPP6R1, PRDM1, PREB, PRF1, PRKAG3, PRKAR1A, PRKCSH, PRLHR, PROM1, PRP4K, PRPF31, PRPSAP2, PRR14, PRR14L, PRR35, PRR5, PRSS35, PRSS36, PRSS53, PRSS54, PRSS8, PRX, PSAT1, PSMB8, PSMC4, PSMD1, PSMD8, PSMG2, PSPH, PSTPIP1, PTCHD4, PTMA, PTPN2, PTPRN, PTPRO, PXDC1, PXDN, PYCARD, QRSL1, QTRT1, R3HCC1, R3HDM1, RAB11FIP2, RAB11FIP3, RAB20, RAB31, RAB3D, RAB3GAP1, RAB40C, RABGEF1, RAC1, RAD52, RAI1, RALGPS2, RARG, RASAL2, RASD1, RASGEF1C, RASGRP4, RAVER2, RBAK, RBBP8, RBKS, RBM24, RBMS3, RCBTB1, RCC1L, RCN2, RDH13, RERG, RETREG2, REV1, RFC2, RGL2, RGS11, RGS17, RGS4, RGS5, RGS9, RHAG, RHBDD2, RHBDF1, RHBDL1, RHBDL2, RHOT2, RIBC2, RING1, RINL, RIOK1, RIOK3, RIPK1, RLF, RMC1, RNF112, RNF130, RNF141, RNF144B, RNF149, RNF170, RNF185, RNF215, RNF216, RNF223, RNF25, RNF40, RNF6, RORA, RPE65, RPP40, RPS6KC1, RPS6KL1, RPS9, RPUSD1, RPUSD3, RRP7A, RTN4IP1, RUFY2, RUFY4, RUNX1, RUSF1, RUVBL1, RWDD2A, RXRB, SACK1G, SAMD11, SAMD4B, SAMM50, SAP30, SARS2, SAXO5, SBF2, SBK2, SBK3, SCAPER, SCGB3A2, SCML4, SCRG1, SCUBE1, SCUBE2, SDCBP, SDCCAG8, SDF4, SDHA, SEC14L2, SEC14L3, SEC14L4, SEC14L6, SEC16B, SEC22C, SEC61A1, SEC63, SEL1L2, SELENOM, SEMA3A, SEMA3E, SEPTIN14, SERBP1, SERHL2, SERPINB1, SERPINB12, SERPINB13, SERPINB5, SERPINB7, SERPINB9, SERTAD1, SERTAD3, SERTAD4, SETD4, SETD5, SETD6, SETDB2, SF3A1, SFI1, SFTPC, SGPL1, SH2D4A, SH3TC2, SH3YL1, SHISA2, SHISA7, SHISA8, SHMT1, SIRAL2, SIRT1, SIRT2, SLC10A5, SLC11A1, SLC12A7, SLC15A5, SLC16A14, SLC16A6, SLC18A2, SLC20A2, SLC22A23, SLC25A16, SLC25A34, SLC25A37, SLC29A4, SLC30A3, SLC35B3, SLC35D1, SLC35D4, SLC35E4, SLC35F6, SLC38A7, SLC39A14, SLC39A7, SLC41A3, SLC44A2, SLC47A1, SLC47A2, SLC5A1, SLC5A10, SLC5A2, SLC5A4, SLC5A6, SLC61A1, SLC6A13, SLC6A18, SLC6A19, SLC6A3, SLC9A3, SLC9A9, SLIT3, SMAP2, SMARCA4, SMC1B, SMCR8, SMDT1, SMIM13, SMIM40, SMIM45, SMTN, SNAP91, SNAPC2, SNRK, SNRNP25, SNRNP48, SNTG2, SNU13, SNX16, SNX17, SNX29, SOAT1, SOAT2, SOBP, SORBS3, SOX11, SOX9, SP1, SP7, SPATA3, SPATA45, SPC24, SPEN, SPINK1, SPINK13, SPINK14, SPINK5, SPINK6, SPINK7, SPINK9, SPINT2, SPIRE1, SPMIP3, SPMIP8, SPRED3, SPRYD3, SPRYD7, SPTBN4, SPTLC3, SPZ1, SQSTM1, SRCAP, SREBF1, SREBF2, SRGAP3, SRRM3, SSC5D, SSR1, ST8SIA3, STC1, STK16, STK36, STMND1, STRAP, STRIT1, STT3B, STUB1, STX1A, STX1B, STX4, STXBP2, STXBP6, STYXL1, SUGCT, SULT4A1, SUMF2, SUPT5H, SUPT7L, SWAP70, SWSAP1, SYCN, SYCP2L, SYNGAP1, SYT14, SYT5, TACR2, TAF2, TAP1, TAP2, TAPBP, TAPT1, TARBP2, TARM1, TASP1, TATDN2, TATDN3, TBATA, TBC1D10A, TBC1D22A, TBC1D4, TBC1D8, TBC1D9B, TBL2, TCAIM, TCF20, TCF23, TCF4, TCN2, TECPR1, TERT, TEX35, TFAP2A, TFPT, TGFB1I1, TGFB3, TGFBR1, TGFBR2, THAP1, THSD7A, THSD7B, THUMPD3, TICAM2, TIGD4, TIMM29, TIMM44, TIMM50, TLE4, TMBIM1, TMC4, TMCO2, TMED1, TMED10, TMED7, TMEM106B, TMEM120A, TMEM130, TMEM14C, TMEM150B, TMEM154, TMEM170B, TMEM18, TMEM190, TMEM214, TMEM238, TMEM248, TMEM266, TMEM270, TMEM41B, TMEM51, TMEM82, TMEM86B, TMX4, TNFRSF18, TNFRSF19, TNFRSF21, TNFRSF4, TNFSF11, TNFSF13B, TNNI3, TNRC18, TNS1, TNS2, TOM1L1, TOM1L2, TOP3A, TOPAZ1, TOR3A, TPBG, TPO, TPST1, TRAF3IP3, TRAK1, TRAPPC5, TRIM13, TRIM2, TRIM36, TRIM50, TRIM66, TRIM72, TRIM77, TRIP12, TRIP13, TRIT1, TRMU, TRNT1, TRPC1, TRPV2, TRRAP, TSEN34, TSGA10, TSLIG3C, TSPAN12, TSPAN15, TSPAN16, TTC19, TTC38, TTC39C, TTC9B, TTLL1, TTLL10, TTLL12, TTLL3, TTLL4, TTLL5, TTYH1, TUBB2A, TWSG1, TXNDC9, TXNL1, TXNRD3, TYSND1, U2AF2, U2SURP, UBB, UBE2Q2, UBE2S, UBE3D, UBXN4, UCHL3, UCN, UGGT2, ULK2, ULK4, UNC50, UNC5B, UPK3A, UROC1, USP12, USP37, USP42, UTP25, VAPA, VASH2, VAX1, VIL1, VIP, VIPR1, VKORC1, VKORC1L1, VPS13C, VPS37D, VPS52, VWA3B, WASF3, WBP2NL, WDR24, WDR46, WDR7, WEE1, WFIKKN1, WIPI1, WIPI2, WLS, WNK1, WNT10A, WNT5B, WNT6, WNT7B, WRNIP1, XAB2, XPO6, XRCC6, XRN1, YIF1B, YIPF2, YLPM1, YTHDC2, YWHAH, ZBED11, ZBTB17, ZBTB18, ZBTB22, ZBTB47, ZC2HC1C, ZFAND1, ZFAND2B, ZFP36, ZFP69, ZKSCAN7, ZMPSTE24, ZNF12, ZNF143, ZNF197, ZNF317, ZNF319, ZNF35, ZNF358, ZNF385D, ZNF444, ZNF445, ZNF512, ZNF513, ZNF524, ZNF579, ZNF581, ZNF628, ZNF646, ZNF653, ZNF660, ZNF668, ZNF689, ZNF713, ZNF784, ZNF787, ZRANB3, ZSWIM7, ZXDC

Column: 12864_2025_11387_MOESM1_ESM.xlsx-Sheet1-Unnamed_1
Genes (228): ABHD16A, ABHD4, ACLY, ACP6, ACSF3, ADAMTSL4, ADSS1, AGER, AGPAT1, AIF1, ANAPC1, ANKRD11, ANKRD34A, ANKRD35, APH1A, APOM, ARRDC1, ATF6B, BAG6, BCL9, BRF1, BTBD6, BTNL2, C1orf54, C2, CA14, CACNA1B, CCR7, CD1E, CDCA4, CDH15, CDK10, CFB, CHMP1A, CIART, CIMIP2A, CLIC1, CNP, CPNE7, CSNK2B, CTDSPL2, CYP21A2, CYSRT1, DAD1, DBNDD1, DDAH2, DEF8, DHX58, DNAJA2, DNAJC7, DPEP1, DPH7, DRC4, DXO, ECM1, EGFL8, EHMT1, EHMT2, EIF1, EIF3J, ELOVL5, ENTPD8, EXD3, FANCA, FBLN7, FCGR1A, FCRL1, FCRL3, FCRL4, FKBP10, FKBPL, GAST, GHDC, GJA5, GJA8, GOLM2, GPANK1, GPR132, GPSM3, GPT2, H2AC20, H2AC21, H2BC18, HAP1, HCRT, HDIP1, HJV, HLA-DRA, HSPA1L, IGFBP4, ITFG1, ITGA10, JAG2, JUP, KAT2A, KCNH4, KIRREL1, KLHL10, KLHL11, KRT10, KRT12, KRT13, KRT14, KRT15, KRT16, KRT17, KRT20, KRT222, KRT23, KRT24, KRT25, KRT26, KRT27, KRT28, KRT32, KRT34, KRT35, KRT36, KRT39, KRT40, KRTAP16-1, KRTAP17-1, KRTAP3-1, LIX1L, LTA, LTB, LY6G5B, LY6G5C, LY6G6C, LY6G6D, LY6G6F, MAGEL2, MC1R, MERTK, MKRN3, MPIG6B, MRPL41, MRPS21, MSH5, MTA1, MTMR11, MYLK3, NCR3, NDN, NDOR1, NELFB, NELFE, NETO2, NEU1, NFKBIL1, NKIRAS2, NOTCH4, NOXA1, NRARP, NSMF, NT5C3B, NUDT14, NUDT17, ODAD4, OR10K2, OR10Z1, OR6K2, OR6P1, OR6Y1, ORC6, OTUD7B, P3H4, PACS2, PATL2, PBX2, PDZK1, PEX11B, PHKB, PIAS3, PLD4, PLEKHO1, PNPLA7, POLR3C, PPT2, PRPF3, PRRC2A, RAB5C, RARA, RNF115, RNF5, RPRD2, RPS6KA5, SAPCD1, SHCBP1, SIVA1, SKIC2, SLC34A3, SLC44A4, SMARCE1, SPATA2L, SPG11, SPG7, SPIRE2, SPTA1, STAT3, STPG3, SV2A, TARS2, TCF25, TEDC1, TERB2, TEX22, TMEM121, TMEM203, TMEM87B, TNF, TNS4, TOP2A, TOR4A, TPRN, TRIM69, TUBB3, TXNIP, VARS1, VPS45, VPS9D1, VWA7, WHR1, ZBTB12, ZC3H6, ZC3H8, ZMYND19, ZNF385C

Column: 12864_2025_11387_MOESM1_ESM.xlsx-Sheet1-Unnamed_3
Genes (1029): ABCG1, ABHD12, ABHD5, ABHD8, ABL1, ACE, ACKR2, ACLY, ACP4, ACSL3, ACSS1, ACTR3, ADA2, ADAMTS14, ADAMTS19, ADAMTS9, ADCK2, ADCY6, ADCY8, ADIPOR2, AEBP2, AGBL2, AGK, AGPAT3, AGPAT4, AIF1L, AIFM2, AIMP2, AIRE, AKAP11, AKNA, AKT1S1, ALAD, ALDH1L1, AMBP, AMER2, AMN, ANGEL2, ANGPT4, ANK1, ANKRD1, ANKRD16, ANKRD61, ANKRD9, ANO10, ANO8, ANTKMT, AP1M1, AP2A1, AP3M2, APIP, APMAP, APOBEC2, AQP2, AQP5, AQP6, AREL1, ARFIP1, ARHGAP8, ARHGEF26, ARRB1, ASAH1, ASAP1, ASAP3, ASB13, ASCL5, ASIC1, ASPDH, ASPG, ASS1, ATF3, ATF5, ATG5, ATOH7, ATP11B, ATP6V0A1, ATP6V0D2, ATP8A1, ATP8A2, ATR, ATXN10, AUP1, AURKA, AUTS2, AVPR1B, AXIN1, AZI2, B4GALNT3, BABAM1, BAG5, BAIAP2L1, BCDIN3D, BCL2L12, BEND4, BHLHA15, BKGD, BLOC1S5, BMP6, BRAF, BRI3, BSPRY, BTBD17, C19orf44, C19orf81, C19orf84, C1QL4, C20orf202, C2orf81, C3orf22, C9orf43, CA1, CA13, CA3, CACNA1S, CACNB3, CADM1, CALN1, CALR3, CAMSAP2, CANX, CAPN15, CAPZA3, CASS4, CAV3, CAVIN1, CBR1, CBS, CBY3, CCBE1, CCDC13, CCDC142, CCDC170, CCDC190, CCDC194, CCDC47, CCDC77, CCDC78, CCK, CCN4, CCR10, CD2AP, CD300C, CD300E, CD300H, CD44, CD79B, CD93, CDC26, CDC42EP4, CDK18, CELF1, CELSR1, CENPQ, CEP15, CEP295, CERK, CERS5, CFAP100, CFAP410, CH25H, CHCHD6, CHERP, CHRNA6, CHRNB3, CHST13, CHST2, CHSY3, CHTF18, CIAO3, CIB3, CILP, CINP, CKB, CLDND2, CLEC11A, CLGN, CLPX, CMC1, CNBD1, CNGB3, CNKSR3, CNOT6, CNOT7, CNP, CNR2, CNTN2, CNTN4, CNTNAP1, COA8, COASY, COG1, COL13A1, COMMD9, COX14, CPLX4, CPNE3, CPT1C, CRBN, CRISP2, CRISP3, CRYAA, CRYBG1, CSGALNACT1, CST3, CST7, CST8, CSTF1, CSTL1, CTNNA3, CYB561, CYP2U1, CYP8B1, CYRIB, CYTH3, DAAM2, DAGLB, DCAF7, DCP1B, DCTN1, DCUN1D1, DDN, DDR2, DDX23, DDX42, DDX59, DEFB127, DEFB129, DENND11, DENND2A, DENND4A, DERA, DEUP1, DGKH, DHH, DHX36, DHX58, DIAPH3, DIPK2A, DKK2, DKK4, DLST, DNA2, DNAAF11, DNAI2, DNAJC12, DNAJC15, DNAJC22, DNAJC7, DNER, DNMT3L, DOK1, DOP1B, DPP10, DPP8, DQX1, DRC2, DSTYK, DTL, DYNC2I1, E2F2, EDIL3, EEF1E1, EFCAB3, EFR3A, EHF, EIF1, EIF2AK1, EIF2B2, EIF4EBP2, EIF5, ELF2, ELK4, ELMOD2, EMB, EMC10, ENOX1, ENTPD6, EOMES, EPHA4, EPHB2, EPS15L1, EPS8, EPSTI1, ERC1, ERG28, ERN1, ERO1A, ESF1, ESR1, ESRRB, ESYT2, ETFB, EXOC3L4, EXOSC2, EZH1, F2RL3, FADS6, FAIM2, FAM110A, FAM180B, FAM186B, FAM216B, FAM234A, FAM241B, FAM32A, FAM78A, FARSB, FBLN1, FBXL14, FBXL16, FBXO36, FBXO5, FBXW7, FDXR, FEZF2, FGF20, FGL1, FHDC1, FHIP1A, FHL2, FIBCD1, FJX1, FKBP10, FKBP15, FLT4, FLVCR1, FMNL3, FNBP4, FOS, FOXA2, FRG1, FSCN1, FTSJ3, FUBP3, FUCA1, FUZ, GALE, GALNT17, GARIN4, GARIN5A, GAST, GATB, GCNT7, GDPD5, GFPT2, GHDC, GINS4, GLYATL3, GNG13, GNPDA2, GNPNAT1, GOLGA7, GPAT4, GPATCH2L, GPD1, GPR137C, GPR142, GPR149, GPR45, GPRC5C, GRAMD4, GRHL3, GRID2IP, GRIN2C, GRM7, GRXCR1, GSDMC, GTPBP3, GTSE1, GUF1, HACD3, HADH, HAGHL, HAP1, HAPLN1, HAS1, HAUS8, HBM, HBQ1, HCN1, HCRT, HDHD3, HDHD5, HERC4, HGSNAT, HHATL, HHLA1, HK1, HK2, HMGCL, HNRNPH3, HNRNPR, HOOK3, HSD17B1, HSD17B7, HSF2BP, HTR7, HTRA2, ICOSLG, ID3, IFIT1, IFIT2, IFIT3, IFIT5, IFNLR1, IFT43, IGDCC3, IGDCC4, IGLON5, IKBKB, IKBKE, IL17RA, IL22RA1, IL4I1, IL5RA, INAVA, INIP, INTS10, INTS14, INTS15, IPCEF1, ISL1, ISM1, ISOC1, ITGB2, IZUMO2, JDP2, JMJD8, JUP, KANSL2, KAT2A, KAT6A, KBTBD12, KBTBD13, KBTBD4, KCNC3, KCNH3, KCNH4, KCNH6, KCNQ3, KCTD8, KDELR2, KDM1A, KDM5A, KIAA0930, KIAA1958, KIF14, KIF19, KIF21B, KIF26A, KIF6, KLC1, KLF15, KLF2, KLHDC8A, KLHL10, KLHL11, KLHL35, KLHL40, KLK1, KLK10, KLK11, KLK12, KLK13, KLK14, KLK15, KLK4, KLK5, KLK6, KLK7, KLK9, KRT12, KRT13, KRT14, KRT15, KRT16, KRT17, KRT20, KRT23, KRT32, KRT34, KRT35, KRT36, KRT39, KRT40, KRTAP16-1, KRTAP17-1, KRTAP3-1, LACTBL1, LAMC3, LBHD2, LBX2, LDLRAD3, LEF1, LEMD1, LIM2, LIMA1, LIMCH1, LIMD2, LIPA, LMAN1, LMBR1L, LMCD1, LMF1, LMO3, LMTK2, LOXL3, LRFN2, LRFN5, LRRC20, LRRC3, LRRC4B, LRRCC1, LRRN1, LRRTM3, LRTM2, LTBP2, LTC4S, LUC7L, LUZP1, LYRM7, LYZL4, M1AP, MACROD2, MACROH2A2, MAGI1, MAML1, MAML3, MAP3K3, MAP3K4, MAPK9, MARCHF10, MARK3, MC3R, MC4R, MCCC1, MCM2, MCRIP2, MCRS1, MED17, MED25, MED26, MED27, MEGF11, METRN, METTL26, MGAT4B, MGAT4D, MGST1, MGST2, MICU3, MIMS2, MINAR2, MIPEP, MLH3, MLX, MMUT, MOCS1, MOGAT1, MOGS, MRC2, MRNIP, MRPL28, MRPL34, MRPL53, MRPS33, MRPS9, MTCH2, MTFMT, MTMR6, MTMR7, MTNR1B, MTRES1, MTRF1L, MTUS1, MVB12A, MYBPC2, MYCT1, MYH14, MYO9B, MYOM3, MYPN, NAA15, NAGLU, NAPB, NAPSA, NAT9, NCAPG2, NCKAP5L, NDRG1, NDUFAF5, NDUFS3, NEK10, NEK9, NENF, NEU3, NEUROG3, NHERF1, NHLRC4, NINJ2, NIPAL3, NKG7, NKIRAS2, NKTR, NKX6-3, NOCT, NODAL, NOX3, NPFFR1, NPRL3, NPTX2, NR1H2, NR2F6, NR5A2, NRSN2, NSFL1C, NSL1, NT5C3B, NTNG2, NUAK2, NUF2, NUP160, NUP214, NUP50, NUP58, NUP62, NWD1, NXNL1, NXPE2, NXPE4, NXT1, OARD1, OCEL1, ODAD4, OPN5, OPRM1, OR2AT4, OR4C12, OR4C3, OR4X1, OR5BS1, OXTR, P3H4, PACC1, PACRG, PALD1, PAMR1, PANK1, PAPSS1, PAQR9, PARP16, PARP8, PAX3, PBLD, PCBD1, PCGF1, PCM1, PCOLCE2, PDCD7, PDE9A, PDGFRL, PDHX, PDIA2, PDSS2, PDXK, PFKL, PGAP6, PGF, PHF20L1, PHF21B, PHOX2B, PID1, PIGQ, PIK3C2G, PITHD1, PKDREJ, PKNOX1, PLAT, PLCZ1, PLEKHA5, PLPP7, PLS1, PLVAP, PLXNA1, PM20D1, PMAIP1, PMS2, PNKP, PNRC2, PODXL2, POLB, POLD1, POLE3, POLE4, POLR3K, POMGNT2, POMT1, PPA1, PPARA, PPP2R5A, PRDM1, PRDM12, PRF1, PRICKLE2, PRKAG1, PRKN, PRMT1, PRPF4, PRPF40B, PRPH, PRR35, PRR5L, PRRC2B, PRSS37, PSMC3IP, PSMC5, PSMC6, PSMF1, PTCHD4, PTGER2, PTOV1, PTPRG, PTPRJ, PTPRO, PWP2, PYGB, QRFP, QRSL1, RAB11FIP3, RAB37, RAB40C, RAB5C, RAB7B, RAB8A, RAC1, RACGAP1, RAD52, RAPGEF1, RASGEF1C, RASGRP3, RASL12, RASSF5, RAX, RBAK, RBCK1, RCAN3, RCOR1, RD3L, RERG, RETREG3, RGCC, RGS11, RGS17, RGS3, RGS4, RGS5, RHAG, RHBDF1, RHBDL1, RHEBL1, RHEX, RHOT2, RIBC2, RMDN1, RND1, RNF130, RNF169, RNF170, RNF183, RNF216, RNF228, RPP30, RPS3, RPS6KC1, RPS6KL1, RPUSD1, RRP1, RRP1B, RSPH1, RSPO4, RTF2, RTKN, RTN4IP1, RUFY2, RUNX1, RUVBL1, SCAF8, SCML4, SCN4A, SCRT2, SDCBP2, SDK2, SEC22C, SEC61A1, SEC63, SEL1L2, SEMA4F, SERINC5, SERPINB12, SERPINB13, SERPINB5, SERPINB7, SERPINH1, SETD4, SETD7, SFRP1, SGCG, SGMS2, SGPL1, SGPP2, SH2D4A, SHISA2, SHISA3, SIK1, SIN3B, SIRAL2, SIRPB2, SIRT1, SLA, SLC15A5, SLC16A12, SLC16A14, SLC1A2, SLC20A2, SLC24A1, SLC25A16, SLC26A9, SLC27A6, SLC29A4, SLC30A9, SLC31A1, SLC31A2, SLC35B3, SLC35E1, SLC35F5, SLC36A4, SLC37A1, SLC38A12, SLC39A11, SLC41A1, SLC41A3, SLC45A3, SLC46A2, SLC4A5, SLC4A7, SLC51B, SLC52A3, SLC60A1, SLC6A13, SLC7A2, SLC9A9, SLCO2B1, SLX9, SMARCD1, SMARCD2, SMC1B, SMCO4, SMIM47, SMIM7, SNPH, SNRK, SNRNP25, SNX30, SOBP, SOX12, SPACA6, SPATA45, SPATS2, SPCS2, SPG21, SPIB, SPMIP11, SPTLC3, SQSTM1, SRXN1, SSBP1, SSTR2, SSUH2, ST3GAL1, STAT3, STAT5A, STAT5B, STPG1, STRAP, STUB1, STYX, SYNDIG1, SYNPR, SYT3, TACO1, TACR1, TACR2, TAF1D, TANC2, TAS2R3, TAS2R4, TASOR2, TASP1, TATDN3, TBATA, TBC1D17, TBC1D20, TBC1D22A, TBC1D9B, TCEA3, TCF15, TDRD9, TECPR1, TECPR2, TEX2, TEX46, TFAP2C, TFB1M, TFF1, TFF2, TFF3, TG, TGFB3, TGFBRAP1, THAP1, THBD, TIAM2, TIGD4, TLE4, TLK2, TLX2, TMBIM6, TMCC2, TMED10, TMEM130, TMEM154, TMEM221, TMEM33, TMEM38A, TMEM71, TMEM74B, TMEM81, TMEM9, TMPRSS3, TNFRSF19, TNFRSF21, TNFSF11, TNRC18, TPBGL, TPM4, TRAF3, TRAK1, TRAPPC10, TRIB3, TRIM2, TRIM44, TRIP12, TRMT61A, TRMU, TRNT1, TROAP, TRPC1, TRPM2, TRRAP, TSKS, TSLIG2, TSLIG3A, TSPAN15, TSPEAR, TTC38, TTLL5, TTYH2, TUBG2, TXNDC16, TXNRD3, TYSND1, U2AF1, U2SURP, UBAP1L, UBASH3A, UBE2G2, UCK1, UCP1, ULK4, UNC5B, UNC5CL, UPK3A, UROC1, USHBP1, USP42, VASH2, VIP, VIPR1, VIPR2, VPS37A, VRK3, VSIG10L, VSTM5, VSX1, VWA8, WBP1, WDR24, WDR31, WDR4, WDR54, WEE2, WFIKKN1, WIPI2, WNK1, WNT1, WNT10B, WNT5B, WNT7B, WWP1, XRN1, XRRA1, YLPM1, ZBTB47, ZC2HC1C, ZCCHC3, ZDHHC2, ZFYVE21, ZMAT4, ZNF12, ZNF175, ZNF281, ZNF317, ZNF385C, ZNF385D, ZNF436, ZNF613, ZNF614, ZNF618, ZXDC

Column: 12864_2025_11387_MOESM1_ESM.xlsx-Sheet1-Unnamed_4
Genes (261): ABCF1, ABHD16A, ABHD5, ABT1, ADGRE3, ADGRE5, ADGRL1, ADSS1, AIF1, ANAPC1, ANO10, APOH, APOM, ARPC4, ARRDC1, ASF1B, ATAT1, ATN1, ATP6V1G2, BAG6, BRF1, BRK1, BRPF1, BRSK1, BTBD6, BTN2A2, C12orf57, C19orf67, C1S, C6orf136, C6orf15, CACNA1B, CACNG1, CACNG4, CACNG5, CAMK1, CCHCR1, CD4, CDCA3, CDCA4, CDSN, CEP112, CIDEC, CIMIP2A, CLEC17A, CLGN, CNOT3, COX8A, CRELD1, CSNK2B, CYSRT1, DCAF15, DDR1, DDX39A, DDX39B, DHX16, DPH7, EDDM13, EHMT1, ELMOD2, EMC3, ENO2, ENTPD8, EPS8L1, EXD3, FAABTP, FANCD2OS, FBLN7, FBXL12, FLOT1, FOCAD, GABBR1, GIPC1, GNB3, GNL1, GP6, GPANK1, GPR132, GPR162, GPX6, GTF2H4, H2AC12, H2BC11, H2BC15, HACD4, HELZ, HMGN4, HSPBP1, IER3, IFNE, IL11, IL17RC, IL17RE, IL27RA, IRAK2, JAG2, JAGN1, KIAA1143, KIF15, KLHL9, KMT5C, LAIR1, LENG1, LENG8, LENG9, LGR5, LPCAT3, LRRC23, LTA, LTB, LY6G5B, LY6G5C, MACROD1, MAGEL2, MAML3, MBOAT7, MCCD1, MERTK, MGAT4D, MGST2, MISP3, MKRN3, MLLT3, MOG, MRPL41, MRPS18B, MTA1, NCR1, NCR3, NDN, NDOR1, NDUFA3, NDUFB7, NELFB, NFKBIL1, NKAPL, NLRP2B, NLRP8, NOXA1, NRARP, NRM, NSMF, NUDT14, OGG1, OR10C1, OR12D3, OR14J1, OR2B3, OR2B6, OR2H1, OR2I1, OR2W1, OR5V1, P3H3, PACS2, PALM3, PGBD1, PHB2, PIN1, PLD4, PNPLA7, POLR1H, POM121L2, PPP1R10, PPP1R11, PPP6R1, PRKACA, PRKCA, PRPF31, PRR3, PRRC2A, PRSS16, PSORS1C2, PTGER1, PTPN6, RDH13, RFX1, RLN3, RNF150, RNF39, RPP21, RPS9, RPUSD3, SCAND3, SETD7, SFTA2, SIVA1, SLC34A3, SMIM17, SNRK, SPSB2, STPG3, SYT5, TARM1, TATDN2, TBC1D15, TBC1D9, TCAIM, TCF19, TECR, TEDC1, TEX22, TFPT, THAP2, TMC4, TMEM121, TMEM150B, TMEM203, TMEM86B, TMEM87B, TNF, TNNI3, TOPAZ1, TOR4A, TPI1, TPRN, TRIM10, TRIM15, TRIM26, TRIM27, TRIM39, TRIM40, TSEN34, TSPAN8, TTLL3, TTYH1, UCP1, USP5, VARS2, ZC3H6, ZC3H8, ZFC3H1, ZKSCAN4, ZKSCAN7, ZKSCAN8, ZMYND19, ZNF165, ZNF177, ZNF184, ZNF197, ZNF311, ZNF322, ZNF333, ZNF35, ZNF391, ZNF444, ZNF445, ZNF470, ZNF471, ZNF582, ZNF583, ZNF660, ZNF667, ZNF699, ZNF71, ZNF787, ZSCAN12, ZSCAN16, ZSCAN26, ZSCAN31, ZSCAN9

Column: 12864_2025_11387_MOESM1_ESM.xlsx-Sheet1-Unnamed_6
Genes (345): ABHD5, ACKR2, ADA2, ADAMTS14, ADCY8, ADIPOR2, AIFM2, AIMP2, ALDH1L1, AMER2, ANGEL2, ANK1, ANKRD61, ANO10, ANTKMT, AP3M2, ARFIP1, ARHGAP8, ARHGEF26, ASAP1, ATF3, ATG5, ATOH7, ATP8A2, ATR, ATXN10, AUTS2, AXIN1, B4GALNT3, BAIAP2L1, BHLHA15, BLOC1S5, BMP6, BRI3, C3orf22, CALN1, CANX, CAPN15, CBR1, CBY3, CCDC13, CCDC170, CCDC190, CCDC77, CCDC78, CCK, CD2AP, CELSR1, CENPQ, CERK, CFAP100, CHCHD6, CHRNA6, CHRNB3, CHST13, CHST2, CHTF18, CIAO3, CNOT6, CNTN4, COL13A1, CRBN, CRISP2, CRISP3, CRYBG1, CSGALNACT1, CTNNA3, CYP8B1, CYRIB, CYTH3, DAGLB, DCP1B, DDR2, DERA, DHX36, DIPK2A, DKK4, DLST, DNA2, DNAJC12, DNAJC15, DOP1B, DTL, EEF1E1, EIF2AK1, EIF2B2, EIF4EBP2, EMB, ENOX1, EPS8, EPSTI1, ERC1, ERG28, ESF1, ESR1, ESRRB, FAM216B, FAM234A, FAM241B, FBLN1, FBXL14, FBXL16, FBXO36, FBXO5, FBXW7, FHDC1, FHIP1A, FLT4, FLVCR1, FOS, FSCN1, GALNT17, GARIN4, GATB, GFPT2, GLYATL3, GNG13, GNPDA2, GPATCH2L, GPR149, GRAMD4, GRID2IP, GRXCR1, GSDMC, GTSE1, GUF1, HAGHL, HBM, HBQ1, HCN1, HDHD5, HERC4, HGSNAT, HHATL, HK1, HNRNPH3, HOOK3, HSD17B7, IFT43, IKBKB, IL17RA, IL5RA, INTS10, INTS15, ISL1, ISM1, JDP2, JMJD8, KAT6A, KBTBD12, KCTD8, KDELR2, KDM5A, KIAA0930, KLF15, KLHL40, LMF1, LMO3, LMTK2, LRRC20, LRRN1, LRRTM3, LRTM2, LTC4S, LUC7L, LYZL4, MACROD2, MACROH2A2, MAML1, MAPK9, MCM2, MCRIP2, METRN, METTL26, MGAT4B, MGST1, MIPEP, MLH3, MMUT, MRNIP, MRPL28, MTMR6, MTRES1, MTRF1L, MYCT1, MYPN, NDUFAF5, NEK9, NENF, NEUROG3, NHLRC4, NINJ2, NKTR, NODAL, NPFFR1, NPRL3, NPTX2, NSL1, NUF2, NUP50, NUP58, OPN5, PACC1, PALD1, PAQR9, PARP8, PBLD, PCBD1, PCOLCE2, PDIA2, PDSS2, PGAP6, PGF, PHF21B, PIGQ, PKDREJ, PLAT, PLS1, PLXNA1, PMS2, PODXL2, POLB, POLR3K, POMGNT2, PPA1, PPARA, PPP2R5A, PRDM1, PRF1, PRR35, PTCHD4, PTPRO, QRSL1, RAB11FIP3, RAB40C, RAC1, RAD52, RASGEF1C, RBAK, RERG, RGS11, RGS17, RGS4, RGS5, RHAG, RHBDF1, RHBDL1, RHOT2, RIBC2, RNF130, RNF170, RNF216, RPS6KC1, RPS6KL1, RPUSD1, RTN4IP1, RUFY2, RUNX1, RUVBL1, SCML4, SEC22C, SEC61A1, SEC63, SEL1L2, SERPINB12, SERPINB13, SERPINB5, SERPINB7, SETD4, SGPL1, SH2D4A, SHISA2, SIRAL2, SIRT1, SLC15A5, SLC16A14, SLC20A2, SLC25A16, SLC29A4, SLC35B3, SLC41A3, SLC6A13, SLC9A9, SMC1B, SNRK, SNRNP25, SOBP, SPATA45, SPTLC3, SQSTM1, STRAP, STUB1, TACR2, TASP1, TATDN3, TBATA, TBC1D22A, TBC1D9B, TECPR1, TGFB3, THAP1, TIGD4, TLE4, TMED10, TMEM130, TMEM154, TNFRSF19, TNFRSF21, TNFSF11, TNRC18, TRAK1, TRIM2, TRIP12, TRMU, TRNT1, TRPC1, TRRAP, TSPAN15, TTC38, TTLL5, TXNRD3, TYSND1, U2SURP, ULK4, UNC5B, UPK3A, UROC1, USP42, VASH2, VIP, VIPR1, WDR24, WFIKKN1, WIPI2, WNK1, WNT5B, WNT7B, XRN1, YLPM1, ZBTB47, ZC2HC1C, ZNF12, ZNF317, ZNF385D, ZXDC
